Source: Rummagene, which extracts columns of genes from supplementary tables. Genes are given as human symbols even where the study used another organism, and not in the table's order.

Genes (6): LMO3, KAZN, FGF6, TCF7L2, MC4R, CCDC192
Column: btad730_supplementary_data.docx-1-Nearest_gene
Caption: comparing their results and runtimes to simply re-running that same model genome-wide using GEM. **Supplementary Table S1**  Click here for additional data file

Paper: PMC10724851
